Source: Rummagene, which extracts columns of genes from supplementary tables. Genes are given as human symbols even where the study used another organism, and not in the table's order.

Genes (1169): RASA1 HOXB5 SREBF1 GOLGA4 FHOD1 KIF14 CDKN2AIP FAAH GNMT SNX3 PHF23 SERPINA10 CRLF3 MYBPC3 WDR26 CDK2 SPEM1 OR5L1 ADAM17 RAB5B VEZF1 ROCK2 PAXBP1 WDCP IQCM ADCY6 EDC4 SLC10A6 MC2R SOX15 NFKB2 POLR3B STK36 SLC23A3 HSD11B2 NEGR1 HOXB7 ZIC2 TMPO MPHOSPH8 SLC39A5 FAM131A ASIC5 NR1H3 PIAS3 ESRP2 MOB1B HOXC12 ZNF414 PRAM1 PURA CPNE6 SLIT1 PHF1 SPEF2 ACOT7 HOXA5 ZSWIM5 AFG2B ARB2A TTBK2 MTMR12 RHEBL1 SAP30L GPR85 GATAD2A CTXN1 STAT1 FNBP1L SP1 TMEM135 TMEM120B HMX3 CDK5R2 SEC24B EMC4 NFIC MBD6 TMEM240 NRDC HELLS ATG5 DPEP2NB ACAP3 BLNK SYNGR4 DUS2 HOXA9 HOXC13 OSBP2 TRAF3IP2 FOXN2 NUTF2 DNAH2 FAM185A RANBP2 CACNB3 CYLD LCORL PCGF1 SCAND3 ST7L DOP1A SIN3A MED1 TUBA1A SPEM2 FIGN OGDH GABARAP RANBP10 INTS13 GLS HSPE1 SACS STARD9 UBR7 ENAH CNTN4 DCAF11 CHD8 RNF31 CEP76 RO60 TTC21A PRLR LCAT SAT2 FBXL13 STAT4 NPPB MOB4 FZD3 MVB12B BCKDK GARRE1 NRL NPHP3 TRPM6 DGAT1 CXXC5 RETREG2 ARSB HNRNPK DDX23 NFATC3 LYSMD2 SEC23B HSF2 ARF3 CADM2 ANKRD35 SBNO2 DCLK3 LARP1 ACKR4 GALNT10 TOP1 SORT1 YWHAQ CFAP119 LBX2 WDR33 TFCP2L1 LDB1 PSME2 THRAP3 SKAP1 CNOT6 CDK2AP1 PACSIN3 LUZP2 THAP11 ARG2 CDC27 PGRMC2 CDKN2C MOGS ABHD3 FAM228B PRPF40B EPHA3 ZNF689 HECTD3 TMOD3 CYB5R4 CCDC28B HOXC4 FGL1 SLC35E2B PRSS36 INHBC SP7 GPR22 NR2F1 AKAP8 SOX6 DNALI1 TUBB6 ZFHX4 SMAD5 SLC9A5 FRAT2 CERS3 GPATCH8 HOXA3 NABP2 PCSK4 DACH1 AVPI1 CHRNB1 HOXA6 RPF2 NHEJ1 TIMM44 HNRNPF GPT SUFU PRKAB2 ZFTRAF1 ARMH3 WDR36 SPAG7 OR52N2 NBEAL1 PDZD2 DDB2 PEBP1 LGI1 INHBE CTNNB1 MECOM GOPC LHX2 EPHX3 BRPF3 PRR14 ATAD3A BRD4 ATP2A2 PRP4K MPDU1 MYO1F FNDC10 UBA6 NNT LTBP1 GABRD HAX1 TMEM236 B3GNT9 RNFT2 DMGDH PAN3 CWC27 SNAPC2 ANKRD65 UCHL5 ANKRD52 PNPLA1 CD68 ARSA DNAJC18 NRBP1 PCM1 NFIB BOLL KIF27 LEO1 WNT10B HOMEZ RRP12 PIAS4 ACAP1 HAPLN4 NOP58 RAB2B ETF1 ADAM32 DPEP3 MRPL20 HOXB9 TTC7B CCDC18 RASAL3 LATS2 LRRC8E CDC40 ZCCHC7 LYSET CNPY3 BCL2L2 TEX51 EZH1 CDH13 FAM228A PRAG1 RICTOR LRRIQ3 FAF1 PKM TC2N LDLRAD4 OSBPL11 CPTP IKBIP SLC52A2 CNTNAP1 PSMA5 PROB1 TLK2 SCUBE3 TUBG2 NAA38 DSE CHD3 KCTD11 PABIR1 SLC23A1 TMEM132C SLC23A2 PARP4 EVI5L GBF1 RBFOX2 STAM CLIC4 SLC30A6 SNX17 GLDC WNT1 MPHOSPH6 NDFIP2 NEK5 LRRC36 CAMK2N2 ZFYVE27 TRPM7 RXFP2 WASF1 FDX1 DDN HDAC9 PEX11B RPGRIP1L SLC35B1 DLX4 FBXL6 SDE2 HOXC11 ECE2 CFAP299 ROS1 FOXP1 APBB3 WDR48 PAIP2 PRELID3A DDX52 CAMTA2 PARP6 VPS13B SKA2 AKTIP SYNJ1 FOXJ3 TDO2 ITGA10 FITM1 IKZF3 VTI1B WIZ TXLNA CNPPD1 MPV17 CD274 EHBP1 NR1D1 SCNN1D ART1 MTREX DCTN2 MTTP MARK4 H2BC21 CDH12 WNT6 CCNL2 PLSCR3 RMI1 ARL6IP1 ARID2 PRPSAP2 MYL6B REEP2 SOCS4 MYO9A FOXH1 PRTG TRADD LARP4 CCR10 RNF17 NUDT3 TP53I3 SSH2 IFT172 SLC25A6 CPAP FGFR1OP2 STING1 CD160 DIAPH1 GDF1 SLC60A2 ZSCAN23 USP32 RPGRIP1 HOXB3 TMEM265 CCNH PFN1 ZDHHC1 MEF2A SLC35G2 POLR2E BEAN1 AP4E1 SNRPD1 SAMD1 HSF4 COMMD3 EIF4EBP3 SLC12A4 BRD10 DYNC1I2 GDPD1 HJV XPO4 BARHL2 RBM8A PEX6 RAB11B POM121L2 FRK BCS1L MRPL13 CARMIL3 TK2 ELL2 KCNQ5 LRRFIP2 NPPA HOXA4 TUT7 GULP1 LMX1B TBP KMT5A SMG1 GPI MADD THPO ANKZF1 ZIC5 TAB2 TOM1L2 PRSS16 PGBD5 DNAJC5G SCG3 PLEKHH1 RIPOR1 PPIA FXR2 ZBTB4 TUSC3 SERPINA6 MEMO1 PAIP1 SLC35G6 PPM1B TYW5 C1QTNF12 GBP4 ROBO1 CNTNAP2 PPP2R5D DENND2D ADAMTS17 TSPYL1 RERE CEP192 SUGP1 PFN4 EMC9 TTC31 SKIDA1 ANKRD17 MYL6 MRPL53 SENP3 EIF4G1 PRPF40A PSD RDH11 ZBTB17 KCTD19 FTCDNL1 TGFBR3L SPIRE1 PRRX1 SLC16A10 PDZK1 DLG2 SPOP SHBG ATP6V0D1 PLGRKT PRKACA BCLAF1 MRAP2 FKBP1B FLT4 ARHGAP19 TSNAXIP1 FBXW4 PRR11 EIF4A1 TP63 GALNT14 KIAA0319L DPEP2 OR52E6 FRAT1 KMT2D WBP1 ESYT1 CNN2 FAM117A CDC73 RIMS2 INSL6 ACAD11 ESPL1 GKAP1 GRIN2D ORM1 NTRK2 BMPR2 SUDS3 PLEKHH3 GLRX2 ZMYM2 SF3B6 BBX USP46 HDGFL2 GLIS2 SLC25A11 CATSPERQ PLIN4 HACE1 NEIL1 SRSF1 SNTB1 CSF2RA UBE3D NRXN1 HOXA13 HTRA2 ZFR LCOR ZNF318 MSL1 YBX2 ZMYM5 CNIH4 TMCO1 CLCN6 HPD ARID1A ROCK1 ABCF3 DCBLD1 FLT1 CEPT1 GTF3C2 HAND1 GPS2 PPME1 LIX1L SMURF2 MACO1 AKAP8L RSRC2 NAB2 POLR3GL GFOD2 HDC EMSY HOXA10 TNPO3 STX16 PLCL1 TNK1 KNTC1 NGF H2AC21 SYNGAP1 PCF11 GLDN IFITM3 HOXB4 RASA3 HSF1 SLC4A8 SLC25A3 PRMT7 VGLL2 ARID4B COL24A1 GON7 GRWD1 MLLT3 SNIP1 NPEPL1 HOXB6 STK16 ZFP90 SMIM26 GALNTL6 RIPPLY2 PTPN9 IKZF4 MRC2 SDK2 SLC39A12 SPATA24 HBEGF MYO1G SEH1L HOXB8 REC8 HOXA1 SERINC1 AP2M1 ZC3H10 ITGA9 PA2G4 PWWP2B WRAP53 CERS1 HTR3C TGFB2 EIF5A AAAS CDK12 TRIM8 CAPZA1 HOXA7 FEV MTF2 OR4A15 VKORC1 KIFC2 GNAI2 CLASP2 MEST ULK4 GUF1 RAI1 ADGRL1 KAT8 NKX2-4 RNF25 USP50 FBXO11 PLIN5 ARHGAP45 TRIM37 DVL3 FBXO16 FMO5 FOXO3 CUTA GOLPH3 RABGAP1 COQ10B SLC5A10 STAT5B SSBP2 INTS11 OSMR CYP19A1 EIF2B4 PIK3CG DAAM1 CDC25C CDK19 ARL6IP6 CSNK2A1 DMBT1 NOTCH3 ING2 ADAMTS6 PLS1 TRMT10A CAND1 TSC22D2 THRA COG5 CHI3L2 SACK1G TNFSF12 FAM186B CDAN1 EPYC RTKN TLK1 REV3L DNM3 HDAC3 TMEM88 HACD1 DLEU7 AKNA FXYD4 PRSS53 RBM47 MCM8 DHH NPFF WNT10A DRAM2 LRP5 IRF9 ANGPTL4 TSPYL4 APELA ZMIZ2 CDH3 METTL3 HMX2 SPAG6 CTNNA1 TM4SF18 DLGAP2 PDE6D SPAST ZBTB9 PDCD2 TFRC FNDC4 ZNF668 KIF1B EGR1 OSBPL9 HOXC8 BHLHE41 MC5R TM6SF2 PFDN5 HOXA2 H2BC13 EPC2 TUBA1C DDIT3 PTMA DZANK1 TCP11 ENKD1 RRP15 TMEM132D SLC22A17 AFG1L RNF41 CRIP3 VPS28 SUPT16H CABCOCO1 MIB2 ASF1B TMEM208 NF1 H2AZ2 SBNO1 DLG1 ACD NAA35 MISP3 SLC22A7 MARVELD1 GLB1L DDX28 PLA2G15 BUB3 MLLT10 KANK4 TBC1D12 CTSO TAOK3 KAT7 ODF2L ESPN UBAP2 CLDN7 P4HA3 RFTN2 BRIP1 MAIP1 ARFGAP2 DNAH14 DPCD HMBOX1 CYP20A1 MAPK1IP1L STAT6 SLC4A4 PSMD2 NEURL4 FGF11 SSPN ZBTB7A MTFR2 OR52J3 ZNF654 VWA1 HPS6 RNF227 FMNL2 ELP5 CCM2 SMPD3 PRDM1 NADK TP53 CCDC138 SOX2 SLC30A3 PDZRN4 ACR PLPP1 TTC27 SLC12A6 GLI1 PPP1R3E CRY1 SIL1 TMCC1 TBC1D20 GPX5 GPX4 MYO1B FCHSD1 ADPRH MAN2C1 CYP4F2 PSMB10 SUMO1 NLGN2 TIPE3 GJA3 ASMTL RNF115 MFAP3 DVL1 MEAF6 DMXL2 AGBL4 AMD1 PUSL1 E2F4 ARHGAP15 AUP1 H2AC19 ITGB7 BANF2 PTPN2 TNR PIP5K1B TRIM54 PCBP2 TENT5A SMG6 ABCA7 SUN3 ANKRD34A ZNF646 PCK2 CYB5D1 PPRC1 ATF7 KIFC1 PKIA TRANK1 CDK11B EFNB3 LRRC24 CSRNP1 TMED5 PLEKHG4 COPG2 TFAP4 SH3TC2 BIRC6 KDM3B KRTCAP3 ADAM21 DLX3 TCERG1L MYT1L FKBP5 PPM1G RAB11FIP2 MATR3 MAP2K7 PRR36 CDK1 UCN TUBA4A CTDNEP1 LIN28B GCKR BMI1 H2AC15 UBA5 BNC1 DVL2 RARG EIF2B5 PRR13 RBL2 HNRNPM HSPA9 RELL2 SLC2A5 NCAN RORA FZD7 SMG7 CENPT HOXC9 MAP10 SLC7A6OS MAP3K12 SRA1 PRKCE PSME1 HECTD4 UPF1 DTD1 XKR9 CTCF SSU72 PSD2 TPPP3 STRBP ARAP3 TRMT6 NAA30 ANKRD31 REEP6 TARBP2 OTX1 BTBD7 DPY30 NEMP1 CENPP EVC2 PROK2 DCK ALG3 ENO3 IGLL1 KHDRBS2 DSTN ITGA2B SHANK3 PTBP3 SUOX STX1B PRKAR2B TMEM256 MAU2 ARL3 PARD6A HOXC6 WDHD1 SLC7A6 RANBP17 CARMIL2 DNAJB2 RNF40 KDM6B TMEM143 KATNBL1 ZNF518A FBXL20 TLX2 TMEM95 ACP2 KDM4C CLCN2 PLA1A PRSS8 LARP1B MLH1 EXOC3L1 AHDC1 ZNF326 ERBB4 H2AC20 ZNF148 CUL5 FAM114A2 RABL2B LRRC14 TTBK1 PI4K2A SUZ12 TRPC1 ESCO1 FBRS ATP1B2 POLR2H LMBR1L MTERF2 JAK2 KDELR1 MSH6 GP1BA CLDN12 LOXL3 DYSF ARHGAP9 SETD1B PSKH1 ERBB3 ARFGEF1 GNL2 FOXP2 TAS1R3 ZNF142 RECQL4 SLC61A1 ZIC4 L3MBTL3 NBAS HOXA11 NRN1L SF3B1 UROD GBP6 LRRTM2 MTBP SCRT1 DHRS4 RRBP1 MED13L DQX1 TMEM102 ARHGAP26 PRKAG1 RBBP9 SEMA3B ELMO3 WHRN B3GALT6 CHD9 AURKAIP1 BCL10 FMNL3 DDX56 VWA5B2 ARHGAP39 PABPN1 INO80B FTO PPP1R16A TMOD2 ZIC1 AFG3L2 ACADVL KANK3 APC2 SPRY4 CELF6 MZB1 PMEL RNF167 TNFSF13 PPP6R3 WWP2 PIGV TOX4 ANKHD1 SPPL2A SP3 GORASP1 MELTF TNFSF15 IPPK IL20RB MAPKAPK5 GABPB1 STX4 PSMG2 UBE2R2 HES2 TMEM229B SLC4A9 RHOF CCDC142 ITSN2 SMARCC2 SLC2A4 LRRC8D ZNF513 NCDN BMP4 UBAP2L H2BC18 METTL24 SYNRG CENPK TMED4 RNF212B MARS2 CAD MATCAP1 GTF3C6 SLC33A2 SPEN UBE2J2 NCK1 GNPDA2 TONSL MXRA8 TXNIP IGIP SLC35A4 KMT2A HSPD1 TMEM278 DR1 NCOA3 GPX6 EFS CFAP74 NSMCE2 POLR3F ACAT1 KCNQ1 HOXC10 LRP1 SLC28A3 PHKG2 HOXC5 NOL3 NVL PURB FAM53C TMEM263 AZIN1 DLG4 UBE2D2 TRPA1 FBXL8
Column: DataSheet1.xlsx-Table_S3-Unnamed_4
Caption: Click here for additional data file

Genes (418): DSE SLC25A12 WDR37 ZNF133 EVC2 GTF3C2 CYP20A1 ITGA1 RBL2 SUGP1 DOP1A GKAP1 DNAH5 LPIN1 SLC23A3 WDR48 ASIC5 DDAH1 WDR12 CNTNAP2 MTERF3 SKA2 PRP4K PDGFC GRIA2 ABL2 ROS1 YIPF4 TFCP2L1 BANF2 THEMIS HSDL2 ARHGAP19 RMI1 PIP5K1B MAP6 CADM2 CNPPD1 MOB1B RASGEF1A TM6SF2 RBBP9 PTPN22 MSH3 SLC30A6 ULK1 BCL10 GPSM1 COL24A1 RASA1 EPHA6 NOTCH1 SSPN TNR ELL2 NFASC DNLZ DCLK3 DNAH14 TAFA5 SPAST USP46 GON7 LYSET GALK2 SCN11A MBL2 CNIH4 LYSMD2 CDK20 CHIA STK36 ITPRID2 CYB5R4 ANKRD2 UCN BTBD7 HSF2 CNTN2 OR4A15 EIF2B4 DCK MRAP2 AVPR1A MFSD2B NOC4L ROCK1 ITSN2 FGFBP1 AKTIP ZBTB43 BOLL MED13L RIPPLY2 OR4C6 ABI2 INPP5E DCLK2 GDPD1 GOLM1 FAM228B PTPRT RETREG2 CERS3 CARMIL3 MTFR2 DRAM2 NT5DC1 GPC5 GORASP1 TMEM268 MTMR12 SUZ12 UBR7 LRIT3 WDR11 KCNQ5 ATP6V1G1 RNFT2 TMEM132C TRIM37 CCNH CDCP1 LRRFIP2 PPP6R3 ZFR GUCY1B1 WHRN CEP162 BHLHE41 CALHM5 LANCL1 COPS2 CRYBG3 LUM ENAH ACSS3 DTNBP1 UNC79 WDR26 CLASP2 GTPBP4 BCL2L15 STK32B DSTN DCLRE1B PTPN13 PTDSS1 ORM1 GATAD2A UGCG TMOD2 WDCP DCAF11 PRLR TENT5A RRP15 KANK4 CCNG1 SLC6A6 FAM20B CARD9 CRB1 CALHM6 NUDCD2 ZDHHC3 CHRM1 FKBP1B MVB12B CDH13 RPGRIP1L DHRS4 NAA35 SEC23B ATAD5 PPFIA2 ZFAND1 ZCCHC9 ERICH6B SSBP2 SLC28A3 RASGRF2 GAR1 PRIM2 SLC22A8 OSBPL10 EEFSEC PCM1 MDGA2 MAP10 AVPI1 STAT1 CELF2 KLF12 SCG3 CNTN6 GRIA1 ZDHHC16 BMPR2 ENPP2 RRBP1 SLC10A5 SF3B6 KIF27 NOP58 SCN10A MARVELD1 GUCY1A1 COG3 SLIT1 CRLF3 SPATA18 PUS1 LARP4B TMEM42 ADAMTS12 SLC9A9 TLK1 SLC25A30 HOGA1 DNAJB8 TSPYL1 TEX48 NVL PABIR1 DEPTOR TRIM54 ENTR1 ARGLU1 RBBP5 TRANK1 BCS1L NLRC4 RWDD2A TSPYL4 TRAPPC3L CEPT1 SFSWAP CNOT6 DCN GARRE1 NEK7 CPNE6 TTLL4 ZNF792 CLEC3B MAFB KHDRBS2 EIF2AK2 RSBN1 SNX17 OLFML3 CNTN1 TBC1D12 TNFSF15 GPI DDX51 CTSO NTRK2 PGM3 NCAN RAB11FIP2 HNRNPK STAT4 SLC22A6 PTK2 ZNF536 PGAM1 TMEM132E PDE7B TAB2 SMAD3 CFAP299 SERINC1 TAF2 TDO2 VGLL2 SMIM26 SNAPC4 CSRNP1 ICA1L STRN FLT4 TRIM33 GOLGA4 HELLS ME1 TGFB2 ZBTB34 EXOSC1 DLG2 HMMR ITGA9 RNF25 DYNC1I2 BIRC6 ACOT12 MMAA MAU2 UBE3D DSCC1 SEC16A TMEM167B RRH AKNA YPEL2 GABRR3 RIOX2 SRBD1 ROBO1 MLH1 CCDC102B HEATR5B ZNF513 GPD2 BCLAF1 MSANTD3 FAM228A PMPCA POLR3F FKBP5 PRMT3 SDK1 IQCM IMPA1 ENOX1 TMEM81 MMP17 DENND2D RAD23B PDZRN4 PFN4 ANKRD31 TMCC1 SERPINH1 UBE2E2 UQCRB FRAT1 UBTD1 ZFYVE27 KAT14 FIGN DCBLD1 AP4B1 MANEA MYO1B NHEJ1 ADCY9 EXOSC7 CKMT2 TTC21A TSPAN8 PI4K2A GALNT9 EPM2AIP1 PRKCE GDF6 TTC27 DLG1 EFNB2 TOR3A EPHA3 CHD9 ITPR2 LTBP1 PPM1G HRH2 FOXP2 NEGR1 GPD1L MORN4 SMAD1 FHOD3 GPATCH11 TP53I3 TAF13 SYT6 CHI3L2 MELTF RRP12 LEO1 ODF2L PDZD2 DEGS1 GDPD5 PCK2 PIK3CG MAGI3 ELAPOR1 MMS19 PTBP3 LBR FAM217A PHTF1 TMOD3 HAPLN4 PRAG1 MPV17 FAM117B EP400 NRL ARMC12 HIPK1 FBXW12 DZANK1 SLC26A8 CARF SLC4A4 OPCML DTD1 FGF14 IDI1 TMEM132D PRR11 PROM1 ZNF804B GOLPH3 CNTN5
Column: DataSheet1.xlsx-Table_S4-Unnamed_4
Caption: Click here for additional data file

Genes (1217): SMNDC1 SPACA7 STX1B TEAD1 SMOC2 MTUS1 GSE1 TMIGD1 TLK2 ARHGEF7 TRAF4 MLXIP KCNF1 FUT4 OGDHL LMTK2 CHKA BMF ZNF235 CLDN11 ABCA9 THADA ZC3H12D FOXC2 PDIA6 NMRK2 NGDN DOK6 PARK7 MTF1 PHLDB1 GRIK1 CENPL POLR3B BTBD6 HHLA1 KCNJ1 NSFL1C OVCH2 ZHX1 ITGA4 CABP4 CCR6 IFT25 FZD5 CNGA3 R3HDM1 IQANK1 GRTP1 ITGA1 ANKRD49 CSAD ATP5F1B ENPP6 GRK2 SPATA4 ITGB7 MSH3 FBXO15 ZNF407 ZNF283 GPR19 NLRP14 GALNT18 CAVIN3 ADAMTS17 PPM1L PRND STAM2 FAM222B NRBP2 VWA3B SSBP3 GPR31 LGI3 DZANK1 ANKFY1 MROH7 NUAK1 MANEAL SEPTIN4 NT5C GRIA4 ZNF202 ISY1 SFMBT1 TCEA3 VSIG10L STAC2 DNAH10 PHC3 RBM6 DNAJB8 MTCL3 KRT85 PITHD1 TMEM163 YIPF4 PARP6 SP3 NKX3-2 NDUFB2 AKAP8 AJAP1 KRT73 WIZ MGAT5 SNAP91 TMEM100 STAT1 ZNF423 GNB1L EML5 SLC7A8 BICDL1 SLC25A16 GPR160 IQCM PHKG1 UBE3D TFDP1 NUPR2 ZNHIT6 LRP4 RBM23 TM4SF18 RFX4 SAMD7 CCDC148 CHCHD2 TTC36 MUSTN1 ADNP2 RPL19 SP1 PRIM2 WDR11 ZBTB25 ATG14 EEF1AKMT1 KDM2A BOD1L1 CLSTN2 AKAP5 IGF2R VKORC1 KCNJ5 ADM5 IFT88 SCN3B INHBA RASAL3 ZFPM2 MBD2 BCKDHB NTN5 FLT4 PPP1R3E TNFRSF9 PIEZO2 LIPM SPOPL DELE1 PHACTR1 HESX1 ATP5IF1 LIPC DDAH1 GLI3 BIRC6 MOGAT2 EPHX2 PYCARD CATSPERH ZDHHC3 SMO TMEM255B FNBP1L ITGAM PLEKHG3 HDGFL2 CSF2 PANK3 ZNF646 SPZ1 RNF130 CD109 CACNB4 GFUS TNS2 NCR3LG1 INTS2 FAM241A CD177 MRPL49 VPS51 PLD1 FGF14 MFAP3L SPRYD4 CLMP TEAD2 FNDC3B NDFIP1 ATP5MG RAB7A ZNF285 SLC25A39 GRB10 MMP14 OC90 ACSL6 PAPPA NRXN3 MPHOSPH8 ABCA10 GRAMD1B RPL11 ZNF180 CHIT1 TEX101 TCTN2 SPAG7 SYT9 SKIL RUNX2 HSDL2 BRWD1 SLC5A12 PER3 OR8K1 TIMM21 INPP4A TEX29 HSPA2 PTPRCAP CCDC166 FAM162A CASR SLC22A2 LGALS7B CELA1 RABGAP1L OR4C13 LRRC28 CDCA5 UBE4A STAMBPL1 SLC61A1 BORCS5 RPAIN RBFOX1 XRRA1 TMEM212 SERGEF NRDC MICU2 STAT4 TRIP10 MRPS22 LZTS2 BAZ2A TAMM41 NOL6 JAK1 MRPL27 CA11 OR8J1 FOXF1 FOXL1 GJB6 TRAP1 ZNF570 CDK6 ZBTB7A B3GALNT1 DNAJC25 MED13 KRT1 ZBTB37 NEUROG3 UVRAG SSH2 MON1A ALDH3B1 NUP85 SLC37A4 TRPM4 ZNF420 SORCS3 NUDT14 MAB21L2 IRAG1 PLPPR1 ATP12A XYLT2 TM7SF2 FAM241B CSTA FOXR1 GLIS1 OR5K3 PARP8 ELL2 TMEM87B SAMD4A ALDH16A1 BBS4 NXPE2 SLC4A8 TMSB10 ABCA6 NACA ROR1 PDZD7 LCE3C KCNQ5 ACTL9 UNC80 SAMD15 IGFBP6 LAMB1 SYVN1 PTGR3 MEF2C RINL MOB1B SH2D3A GALR2 SNRPD3 TBPL2 ZNF404 CNDP1 GATA2 PTBP3 KIF1C RHPN1 GGT1 PSPH PNRC2 HDGFL3 PON2 SOX1 GALE SIDT1 DEPDC1 GAS6 LATS2 NXPE4 CTBP1 ATP6V0A2 ADCK2 DCUN1D2 RAB34 COPB2 PRNP CD226 SAP25 EOGT LIPN ZNF214 NTNG1 HELLS TRAPPC4 ADAMTS12 ARG1 HSD3B7 SLAMF1 PRMT6 ZMYM5 REXO2 PNMA8B EBF2 RRAS ATP5MC2 CPNE4 ZNF112 ALG1 HLCS RPE65 MED13L GALNT12 VPS13C TPRG1L ECPAS CYP2C18 HTD2 RPL22L1 UPB1 ACADL GLS2 MRPL43 USF3 FKBP1A TNIK TARS1 AMN1 SUPT3H SORL1 HMGB1 BCKDK RPL23A BLOC1S6 PSMD14 GRIK2 BIN2 CDH18 NAALADL1 SCHIP1 ZNF45 SEPTIN5 MCPH1 SFTPC ZNF232 RAB10 NUP88 TWNK USP21 PUF60 COLGALT2 CYB561 ITIH4 ZNF436 PRSS36 FLT3LG CMTM5 HRH1 TMEM135 CENATAC SLIT3 BCL2L12 MRE11 PRKAR2B GPR152 ZNF623 RAD51C RPL18 TNN ACTN4 TEX14 RASGEF1C SLC39A9 AQP3 OR5M10 PARM1 GJC2 PTGR1 BCL9L GNAT1 DOCK2 OR52W1 SQOR TMEM25 BTG2 COPG1 SYNE2 MAP3K7 KRT2 FIGNL2 MYBPH PARP9 YRDC FHL3 SEMA4G OXA1L TCP11L2 FIG4 NOTCH2 RPS6KB2 NLGN1 ZRANB3 EVPL ANKRD22 RPS6 PDIA5 PYGB SCD DLGAP2 EXOSC7 ZACN MYH6 ZNF740 GPD1L MRPL52 LYZL1 BLTP2 RBM7 PRKCI PLEKHM3 ZMYM2 PITPNC1 SRSF10 USP25 SUMO2 KCNJ3 OPTC TBX1 WRAP73 ILDR1 ZNF500 TRPC7 NEU3 HNRNPL TECPR1 DCAF7 ZNHIT2 RBFA LGALS4 RIMS2 RBM5 LRP8 MAPK9 ZNF335 PRRC2B MMP9 ZC3H11A ADPGK CBX1 ZC3H3 DYNAP POLR3D SLC14A1 NAGPA LINGO2 ITGAL B4GALT3 UFC1 CD70 MYRIP XPO4 CPAP EED IL4R RPE RAB3GAP1 SUMF2 LIX1L MAFA PTPRK SPAST ZNF286A SSX2IP PARD6G TIPARP ZBED5 TCEANC2 SRP14 TMEM200A STX4 BNC2 CADM2 ARMC7 SCRIB PCDH12 SERPINA6 ABCD3 CCDC192 PSMG1 MAP4 PABPN1 ADARB2 SLC14A2 KCNJ11 TXNIP INCA1 COPZ2 KIRREL1 PLOD2 SLC16A4 EME1 PAK5 LRCH4 PLIN4 BHLHA15 PLTP MTHFD1 NAPEPLD ADAMTSL3 IRF3 FOXP1 ACP3 OR5K4 SAMD3 HSD17B12 PCNX1 POLR3GL KMT2A SDF2 BHLHA9 THEMIS PFDN5 NXPE1 GNPDA1 DGKH OR9G1 DTX3L KPNA1 OR5L1 XPNPEP1 ABHD12 RASGRF2 PITPNM1 XPO7 SPACA4 SEMA5B AK9 AASDHPPT PCSK5 CABP2 MECOM ANKRD10 CKAP4 UNC93B1 ACE PPOX PFDN2 ADAMTS3 LRP10 MGRN1 SACK1E STON1 OTOG ANKRD34A FAM171B SLC2A13 JPT1 MTA1 DPY30 CORO6 TBL1XR1 PLCE1 CDK2AP2 GRM7 FRY TREH SEMA6D CELF6 CAPN12 AGFG2 SETD1A NFIA TP73 SLC12A5 SEMA3F FCRL3 CDH22 DENND4C GUK1 ANO3 PLSCR1 BMP1 ZNF483 CCN1 PTGES3 LRBA BRCA2 LGALS7 SERPINA5 ATG7 SCUBE1 ZNF827 CNTFR ZDHHC20 ATP4B DARS2 SLC4A1 ARHGAP32 SLC17A8 GJC1 LHFPL3 RABEP1 VAV3 SOX13 RIC3 FHIP1B ACOT11 MYH7 YIPF1 CCNYL1 PLPP4 PPM1E OR10T2 PARG FAM217A HMCES N4BP2L2 MED23 ENO3 RPS15A CDC42BPG KAT8 TLCD1 PPFIA3 MEIKIN TXNRD2 SRBD1 MAMSTR ZNF215 TET1 SLC6A16 MAP4K1 FMO5 COG5 GATAD2A NCOA1 PGLYRP2 PTGIR DPRX CLPB TSPAN33 DNAJC8 AMBRA1 FBXL7 C3 SCIMP OLA1 ABR NLRC4 RALA ARHGAP26 CRYL1 OSBPL1A LRTM1 MAP2K2 IL21R SEMA5A TBC1D4 PLXDC1 RPAP2 CFAP299 SLC38A3 ADAM10 DNAAF19 EFR3A ARL15 UTP11 METTL21A ZSWIM2 ANKRD13B UBA3 TANC2 CHD1L KASH5 SPDL1 ITPRIPL2 FAM133B PTPRT PPP2R5B GRM2 BRD4 ASB5 INPP5B RIPPLY3 ELOA CEACAM20 PMPCB POLI TPRG1 GUCD1 PARP4 KLHL22 KLHDC9 SPRY4 CCKBR EARS2 PRKCE ZFPL1 RASIP1 GGA3 CD5L OPRD1 PRMT1 NRIP1 LRRFIP2 UBFD1 MED15 GLS RRAGA NPR3 STARD6 MCF2L FAM151A FCRL1 HNRNPR GNA12 VPS13B RPS25 UTS2 TEX264 ADPRHL1 PCDH15 ANKRD16 THSD7B ARL5C CARS2 CPT1C GJA3 LINS1 CACNB1 ARSB BCAR3 FKBP6 UBE2G1 C1QBP KHDRBS2 TMED8 KCNQ3 CUL4A PHYHIP RUNDC3A ELOVL4 VEGFC ITGAV KRT77 ZBTB1 ZNF845 FUS STEAP4 RBM15 MAP7 FBXO34 SFXN3 GPR108 CORO1B TMEM92 SUSD1 ATP6V1C2 ATP2B4 CTXN3 SMG1 SEPTIN12 SLC17A5 MST1R DBP TBC1D5 TAB2 PRSS53 IL3 VWA8 NCKAP5 AMHR2 TANK RPN1 SUSD2 C2CD4B CAP2 VAV1 CLCN3 TIGD5 SULT2B1 RBMS2 LEMD2 EEFSEC UBN1 UBXN6 TRIM50 EHD1 PYCR3 NRXN1 SPON2 BNC1 ASTN2 PDS5B DIO1 GLYR1 MERTK ONECUT1 SCARF2 NUDT16L1 CHAT SAAL1 DCLK2 SLF2 PRKAB2 APPL1 TBR1 AQP7 IL25 SLC35F3 PKM ANAPC1 SCN8A DCAF6 RALGPS1 EPM2AIP1 NEK8 TRARG1 CDHR3 REM2 SLC39A11 MAGI3 OR4A15 TMEM178B HJV ING1 PPL ARF1 PKP4 ADAM11 DNA2 ASAP1 MEGF6 FLI1 SH3GL3 CD37 HEXA SOAT2 ATAD2 SLC39A14 DLG2 ACTA2 EPB41 LIPK SPHK2 SUPT6H CTR9 LAMTOR5 DCK RNF17 VSTM2L ASB7 EFTUD2 ECH1 ACAP2 TMEFF2 PRELP DAZAP2 VIPR2 TTC29 EIF2AK4 UPK2 GSTP1 GK5 FGGY REEP1 EIF3K SGCD MLH1 SNX11 SEC62 GFY OR7A17 MTHFSD MPP7 ANKS3 MYCBP2 SEC14L5 DLC1 RALGAPA2 FBXL20 CCDC141 L3MBTL3 HRC POU3F1 TBX15 ABTB2 MXI1 SIK3 RFT1 FMNL2 SGK1 SHROOM3 YAE1 SLC49A4 H1-10 NCAPG2 TUBGCP3 CDH13 KIAA0040 SRP68 SLC9D1 DEDD SERPINB6 SUSD6 DENND10 KIF3C TMEM59 SLC24A3 CREBBP FMOD GRAMD2A HMGCL ZNF624 TCIRG1 ADCY9 SRD5A2 CCT6A GALNT6 COQ7 MIP PRIM1 CEP83 EEF2 MYO16 SLC22A15 DDX6 IL17D POM121L2 ETFB ANKS6 HAUS6 MTMR4 MAP3K5 WDR5B CREB1 AKAP8L MAPK15 RBP2 KAZN GGA2 SKAP1 OR4C6 PCDH1 ATP11A IMMP2L SLC22A17 SLC30A6 TEX22 VAMP3 RELN SCAF1 NFE2L1 CARD11 NDUFS4 ARCN1 ERRFI1 ATG2A ATR CALM3 PRSS8 EIF4B POU6F1 ME3 DCTN3 PSMD12 CBX5 PTH2 RNF14 LYPLA2 DAPK3 OSBPL9 SLC2A2 JAKMIP2 GTF3C1 ZAR1L TM6SF1 SACK1A TMEM132E RNF169 KANSL1L CERKL PTPRN2 HMOX2 SLC7A7 HIP1 TBC1D12 NSUN5 NOC3L ADORA2A KRT72 CCDC85C MLN SIPA1L1 SMYD3 XRN1 JAG2 EXOC7 CCDC8 CNOT6 BRAF PCDH9 EYA1 RAVER2 PLEKHD1 AP1S3 TCF7L2 ZNF594 SAMD13 CNBP WDR17 CREBL2 RIC8B GSDMD SLC22A1 PFN1 HOMEZ CHI3L1 PCIF1 BRF1 LRRC59 SMUG1 IGLON5 PACS2 LIN7B CHAF1A TSPAN15 OR2T4 GRK1 AGPAT3 TBC1D10C BTBD8 TAFA5 FBLN7 C2CD3 AFG1L GPR139 HIGD1B ESPL1 CWF19L2 MOXD1 FAU PSPC1 AP1AR BTBD1 SAXO1 LGR4 U2SURP SACK1H MYOM3 TRIM37 CALCOCO1 EIF3A SPRYD3 PIGK NSMCE2 PLIN2 OR2AT4 CACNA2D3 NIT1 TBC1D1 UBE3A FGF9 ABCC8 ZC3H12C ROGDI DOCK4 XDH KIRREL3 EGF CNGA4 RNF212B NYAP1 CDIP1 ST6GALNAC5 TRIM72 MAGI1 ZFP3 SOX6 CERS3 STIMATE RBP1 RPP25L SLC17A7 CAMTA2 PRP4K MRPL55 GLMN GFPT2 TP63 HNRNPA1 BCL2L2 PIH1D1 CUBN SCML4 SMAGP HPF1 SLAMF6 PLS1 LAMP1 DKKL1 GGT5 IFT46 DR1 NDUFS8 OR2M3 KCNH6 RPRD1B RARG EFS VANGL2 ESR2 CD84 SCUBE2 CARNS1 COL24A1 CCNK TIMELESS MAGI2 SNRNP70 ARMC10 ZNF287 ZNF668 PDZRN4 BRI3 FUT2 GPM6A HIPK2 SPTB PKD2L1 PIWIL2 PPP1R36 WASHC5 FAM187A ARL6IP1 PON3 TMF1 CNTN6 NANOS1 SH3GL1 ENOX1 MKX KLHL29 IL1RAP TSHZ1 UBALD1 LDB2 DENND2A
Column: DataSheet1.xlsx-Table_S7-Unnamed_4
Caption: Click here for additional data file

Genes (501): RAD51B CCDC191 CFAP299 TBCA MADD VAX2 ASIC4 PTPRT CYLD USP46 DKK2 CAD OSBPL10 AKNA MARVELD1 CDH13 SNTB1 GRAMD1A LRPPRC ASIC5 CA6 RRP15 SNX17 RAB11B RMND1 IARS2 CSGALNACT1 TAFA5 FOCAD WDR5 WHRN SEMA5B SLC30A3 GPR63 TNR KCTD2 ADAMTS3 MAU2 CEP350 BLOC1S4 CNOT6 CASR RTN1 OXSR1 GLI2 NAP1L1 GEMIN5 IPPK SERPINH1 MORN4 IMMP2L MLH1 DNAJC5G RAB11FIP2 RREB1 FGL1 SULT1C4 UBR7 NKX2-4 PCNX2 CREBBP SYNRG UEVLD HAPLN4 N4BP1 ANO5 ROBO1 BANF2 UVRAG EXOSC1 KANK4 ZHX1 STX2 PRDM16 AMDHD2 SMG1 MMS19 OBSL1 SEC22A MPV17 CD22 TMEM132C OSBPL1A ITGA9 XIRP1 AIG1 KCNB1 GFPT2 CAPN12 SERINC1 DENND2D ZNF804B PPM1G PTDSS1 SPATA7 PRP4K KCNIP4 UNC80 CNOT8 TM6SF2 KCNC2 GXYLT1 SCAPER RASA1 NVL EPYC EPM2AIP1 NHEJ1 ADCY5 EXOSC7 ZNF513 RRP12 CNTN2 ANKRD10 LRGUK TMEM39A FAM228A POPDC1 PCM1 SFXN1 APBB2 LYSET CNTN6 YIPF7 MTERF3 AGBL4 HMOX2 TTC27 ITGB7 DOCK1 SUGP1 SLC16A5 GALNTL6 BFSP1 FFAR1 HSD3B1 RPS15A ADAMTS17 SDK1 ENAH OXCT1 TP53I3 NCAM2 LRRFIP2 ANKRD31 HPN TFRC NR1H3 LGALS7 ITSN2 DNAJC9 GRAMD1C KCND2 SLC22A14 FFAR3 COL24A1 CX3CR1 FRAT2 MAP6 GON7 DENND1B ZFYVE27 ZDHHC23 DDB2 SRBD1 LARP1 CNIH4 ARHGEF16 ZBTB7C SLC4A4 NLRC4 SMARCC1 ITGA2 TBC1D24 CHPF POGLUT1 FBXL13 TPBG TLK1 MAPK9 CAPS2 GNPDA2 AVPR1A ACTN4 IFT172 CLASP2 UBE3D BZW2 PLCG2 CSRNP1 ATP8B4 NDUFS4 EFNB2 HAO2 MYO1B XDH SLC49A4 FAXDC2 OR52N2 SCN11A KLF12 PPME1 CHI3L2 CRTAC1 EP400 ERBB4 SAP30L TAB2 PLEKHG1 POLR3F CPLX2 SLC16A14 ZNF792 SLIT1 AFG1L BORCS5 ATP6V1B1 CNTN4 DLG2 SUDS3 PRMT3 CD80 ZDHHC3 TENT5A VWA8 GCKR PTPN3 TTC21A FAM228B PRKCE IGLON5 ZBTB2 CEPT1 CENPP VGLL2 NCAN EVC2 OR52E6 NTAQ1 PRKAR2B NAA35 FRAT1 LGALS7B FAM114A2 COL27A1 KRTAP11-1 PDIA5 CRB1 HRH2 DCBLD2 CDCP1 WASF1 CRLF3 TMEM229B CRYBG3 THEMIS GARRE1 TMEM132E NOC4L HMBOX1 DDAH1 DTNA PRRX1 DCK DOP1A DPP6 GTF3C2 FOXO3 TDO2 NRBP1 PLEKHH1 GCC2 CTSO CNTNAP2 SUMO1 ADCY9 LMO4 SPI1 NKAIN2 CASP1 DLG1 KCNQ5 RIOX2 ATAD2 ADAMTS12 ATP6V0C MTBP LRRIQ3 MOB1B ARHGAP31 ZNHIT6 FAM149B1 SEMA6D BTBD7 NAV3 UBALD1 TEDC2 SYT6 RRBP1 FLT4 EPHA3 LPIN1 TMEM132D MAP10 PGAM1 TFCP2L1 ACP2 BMPR2 ORM1 ODF2L ACSS3 CERS3 TRIM54 TBC1D19 ATXN7L1 WDR11 CDIP1 DOK6 GUCY1B1 RBFOX1 GDPD1 MPHOSPH6 TRIM9 GRIA1 NCKAP1 OR10V1 PFN4 RPGRIP1L RAB3GAP2 PREP KIAA2012 CADM2 WDR48 ANGPTL4 GOLGA4 ARFGAP2 METTL24 TMEM184C VSIG10L ST3GAL6 TNC PPARGC1A MICAL2 ASTN2 DNAH14 COMMD9 PIK3CG SPAG9 ELL2 ZC3H12D MELTF NTN3 SACK1A MLLT3 IQCM CLEC3B FAM185A ZBTB43 FSHR ENOX1 OPCML BOD1L1 P4HA1 NKX3-2 PCDH7 ADPRH PTPN21 CCNF DDX51 ARHGAP19 ASAH1 SPAST CKMT2 TRANK1 DYNC1I2 MTCL3 CAB39 IFT38 HACE1 MED13L PI4K2A SLC30A6 UNC79 ERI2 NCOA3 SUZ12 NPY2R CYP19A1 PLA1A SSBP2 SCN1B TNFSF15 FHOD3 ANKMY2 SLC61A1 TMEM198 REXO5 NOP58 ECM2 ANO6 ZNF697 SEC23B PDZRN4 P4HA3 SLC17A6 GALNT10 SCG2 MTX3 RAPGEF4 SLX4 OR4C15 ETFB TAOK3 TNFSF8 CHIA DDX52 RETREG2 GRSF1 PAMR1 RASGEF1A UMAD1 FBXO36 PARVA SLC39A12 RARG MYBPC3 RIMBP2 BMP6 SCN10A SSPN CNPPD1 ATP6V1G1 DCLK3 RIPPLY2 ACSM3 CCN1 AKAP12 NFASC MFAP3 PACSIN3 GABRR3 TMEM42 SLC28A3 PPFIA2 DPY30 ZNF331 HSF2 SDC2 ZDHHC16 DUSP16 HIVEP2 FRK TMEM268 EXOC4 MRPL13 ARGLU1 KRTCAP3 MANEA CCNH EIF2B4 ANKRD17 YAF2 RASGRF2 GORASP1 GATAD2A CDC40 PRR5L BHLHE41 SLC22A13 CYB5R4 GRM1 NLRC3 CCDC178 CAND1 FNDC4 PRAG1 HAND1 ZCCHC9 CHD9 ITGA6 LIN28B CNTN5 FAM217A EPHA6 SLC23A3 GUCY1A1 RBBP9 SMAD1 MDGA2 CA10 SPAG17 AVPI1 OLIG1 UCN ILDR1 CNTN1 ITGA1 RBFOX2 PRMT9 DZANK1 ARL6IP1
Column: DataSheet1.xlsx-Table_S8-Unnamed_4
Caption: Click here for additional data file

Genes (283): OSBPL8 DNASE1L2 HOGA1 RRBP1 BCL2L14 OSBPL9 KLF12 KLHL28 RBP7 SNTB2 ANKIB1 UBE4B EXOSC1 ISOC2 UBE3D E4F1 KCNQ4 CSDE1 UVRAG FRG1 INTS13 ZC3H14 ASAH1 TOGARAM1 CX3CL1 PTBP3 SPAST HECW2 KIAA2012 ALG8 DNAJC15 ARMC7 SMAD1 BTBD7 NDUFC2 EXOSC7 PLEKHH2 CIAPIN1 NCAM2 POGLUT1 GUCY1B1 SYCP1 NRDC KIAA1191 RNPS1 CNOT4 TSPAN2 TANGO6 FBN1 CNTN6 SIKE1 ZP2 PMS1 TAFA5 PCM1 CPLX2 NCF2 CABYR SIGLEC10 RYR1 GFPT2 PLXNA4 CCNH TMEM39A SLAMF6 SPAG16 TSHB SSPN ZFYVE26 VANGL2 FANCC PPM1J ABHD12B ATXN2 PLSCR1 NFYC UHMK1 THSD7B TRIM33 CD244 AAAS ERBB4 INSIG2 RRP12 UAP1 FANCM SRBD1 SFXN1 NUP205 CCDC93 RGS22 CSAD PLA1A CACNB2 SPATA2 MEMO1 SLC16A14 LZIC ACTN4 ABCG5 GATAD2A RALGDS MIS18BP1 NOP58 LY9 UPK1B CNTN5 NKG7 NDUFS4 LRRIQ3 CLEC3B MSMO1 ESPL1 EGFR DYNC2LI1 SCN2A TRHDE UTP4 DOP1A B4GALT4 CLDND2 RDH12 CEL RASSF8 SPAG9 UBTD1 ECI1 TRAF7 FOXN3 FRAT2 CTNNA3 OR13C8 ZDHHC3 ASIC2 TMX3 MCC NRAS HBQ1 PDGFD CDK6 CCL17 THRSP SIGLECL1 CPE UGCG GATAD1 CASKIN1 UNC80 SH2D1B ATRN SLC9A8 ST3GAL6 ANKS4B LGALS7B ATF7 PBX4 CD84 FAM133B SMG7 MLST8 ETFB NBEAL1 CARMIL1 RASA1 CCL2 PFDN5 CCL22 LPAR2 OSBPL1A FGFR1OP2 SSC5D NCOA3 THADA LRFN5 EIF3K ETHE1 FGL1 OR4A16 LRRFIP2 VSIG10L NGF NRG1 FBXO36 VOPP1 ANKRD2 TIMCC PAPOLG ASIC5 ZNF740 CD226 EPSTI1 TAB2 LMBRD1 HBM NPRL3 MMAA HRH2 XRCC1 COP1 TAFA3 PEX1 AMPD1 SIMC1 RAD23B DOK6 CAPS2 NRXN3 IGLON5 ZNF438 XDH COQ9 DPY30 NCKAP5 BANF2 BCAS2 TIMMDC1 NPY2R SHISA7 SLC30A6 UBE2S ZNF628 MAP4K1 LIM2 HBA1 CAPN12 BRICD5 NAT14 FOCAD RARG TMEM42 NEK7 CA10 NELL2 LGALS7 ACVR1 ATP13A1 ZNF175 ATP8B4 CD80 RBM48 DNAH14 BHLHE41 SUMO1 SIGLEC8 MAP10 OPCML RIMS2 PGP ZDHHC16 GMIP LUC7L NT5C SCAPER CHCHD3 BRAP OR13C3 DOCK10 EML5 GTF3C5 SLC45A1 PYGL RERE NIN SLIT3 DLG2 TTC39C FERD3L LNPEP HBZ ZNF575 NMNAT1 SMG1 EPRS1 PGAM1 SLC61A1 ARHGAP31 ITGB7 SUSD1 ADPRH DENND2C SLC16A5 CAPN8 KCNC2
Column: DataSheet1.xlsx-Table_S9-Unnamed_4
Caption: Click here for additional data file

Paper: PMC9301131
